Paper: PMC11891570
Source: Rummagene, which extracts columns of genes from supplementary tables. Genes are given as human symbols even where the study used another organism, and not in the table's order.

Column: MCO2-6-e70129-s001.docx-0-Antigens
Genes (8): BAX, BCL2, CAT, CDK2, CDK4, GAPDH, HSPA1A, SOD2
